Gene lists read by software from the paper's tables and supplementary files (Rummagene). Names were converted to human gene symbols, whatever the organism studied; row order is not kept.

Genes (37): PDS5B, PKD1, MET, TGFB1, RAB38, VEGFA, PKIA, HGF, IL1RAPL1, RASA4, NCOA3, CTNNB1, MYB, FGF2, TRPC1, KRAS, RAB39B, CREB1, TSC2, CCND2, FGFR2, CREM, DUSP1, IRS2, PKD2L2, RB1CC1, FGF1, HFE, CD44, TNFRSF18, MYC, FGF9, FGF13, AR, RYR3, FOXN3, BMX
Column: v1.xml-Table_1-Name

Paper: PMC4028691
